Gene lists read by software from the paper's tables and supplementary files (Rummagene). Names were converted to human gene symbols, whatever the organism studied; row order is not kept.

Genes (1842): SELENOM, CCL1, RGS20, IL1R1, AAMDC, CEACAM3, FCHO1, PAPLN, PSTPIP2, GPD1, FBLIM1, COL6A2, ARRDC3, SPAG5, PCLAF, ITGB3BP, BUB1, BNIP3, SAMSN1, BATF2, SEMA6B, SDR39U1, EPHX1, GPR155, FH, GLI3, BMP6, RGS14, PLS1, GUSB, TBX21, FYN, CD52, MPV17L, MXD1, CREM, UHRF1, GBP1, FABP3, TRIB2, FAM111B, CAB39L, MTMR2, STAT1, CDCA7, EIF4A1, TRIB1, DUS3L, VNN2, HSPG2, TENT4A, MRAS, AKAP12, SLC44A2, RBM19, JPT1, PCBP4, SERTAD3, TIPE3, SEC14L2, SPOCD1, GPR161, CACFD1, BCAT1, TRAIP, EHHADH, CD80, ELMOD3, PTCRA, CTTNBP2, VCPIP1, APEX2, FGFR1, APAF1, VEGFA, ATOH8, RBBP9, CLCN4, MAP3K8, PHF23, OTOA, SLC25A35, ZBTB34, SPTLC3, GK, PRRG4, ATF4, ERO1B, GJA1, HSPA6, TFB2M, POSTN, PALM2AKAP2, DUSP5, ANKRD13D, SPN, CXCL8, MEST, TOP2A, MDFI, SMPDL3A, CCR7, FGF2, ITPKB, COL18A1, KNTC1, OAS1, PDK4, DAPP1, SLC20A2, NCAPD3, IFITM1, CHAF1B, PRUNE2, NPTXR, TNC, SAA1, TESC, TNFRSF21, CCNB2, GLDN, SYNE2, TIPIN, OSBPL6, GINS2, TXNRD3, DTX4, THEM6, ADAP1, SGMS1, EFNA4, URB2, TBC1D10C, RNASE6, HMGA1, CDC42SE2, CD274, GSTM3, NNMT, CSGALNACT1, FADS1, PPFIBP2, FGD2, DUSP19, KRT7, ETNK2, ABCG1, STEAP4, OSM, SNX11, B3GNT7, PLEKHG2, RGCC, UPP1, KREMEN1, NCKAP1, FBXO2, COBLL1, DYNLT1, KNL1, SLC25A28, LMO7, RASAL2, TMEM176A, FN1, MKI67, AQP3, PKIA, PTPRE, ADK, SCN9A, ETS2, FAR2, CYB5R5, TMEM37, ANXA6, CACNA2D1, CSPG4, GCNT1, CCNF, FZD2, HAS1, ZBTB7B, DLEU7, ADGRG5, GLRX, STAMBPL1, PSRC1, S100Z, SYP, BASP1, CPEB3, FAIM, ABCB1, ACOD1, SLC43A2, EXOSC8, PDZRN3, PITPNM3, LIFR, LRRK2, GUF1, ZCCHC3, NFKBIZ, MS4A6A, ZNF260, CLDND1, TAGAP, HLA-DQB2, PCK2, NPM3, ABCC6, CCL18, PLEKHF1, RHOF, AXL, DIRAS1, MCM2, GPR84, S100A12, SOCS3, IPO4, WDR74, PPP2R3B, TBC1D2, PRIM1, CH25H, IRF4, HELZ2, LRRC4, ZNF674, WSCD1, ADRA2B, STAC2, ACACA, ITGA2, GFUS, NINL, POPDC3, SIRPB2, BOLA3, NEDD4, GBP3, ZNF449, ANPEP, TIMP1, PPP1R3B, MALT1, SERPINE2, MREG, WNT5A, ZNF516, LPIN2, CDCP1, EMP1, TMOD2, VMO1, PTPRU, DHCR7, THEM4, MPZL2, NET1, MAP3K7CL, CD22, ZNF660, MSANTD3, B3GNT5, IFIT2, CHEK1, NDUFA10, MAP1B, APOC1, GGT5, EPHB4, MECR, LRG1, ACP5, FCGR2C, CDK18, ABCG2, SERPINF1, DDIT3, HPGD, TNFSF9, FANCA, COL5A1, APOL1, SCN1B, DTX1, SLFN12L, LAMC2, PLS3, TRPM2, SEMA4C, PRDM8, CDK5R1, SH2D2A, ITGA4, SGO1, SCG3, BHLHE41, TRIM54, IFIT5, SYT4, GAS1, TLR8, FBP1, FGL2, CTTN, SMCO4, LOXL2, DCN, ZNF211, TNFSF14, P2RY1, NCAPG, SLC16A10, NAIP, CXCL10, GIMAP5, KCNJ14, HOXB2, DNPH1, ALG8, NMRK1, GRIP2, CPAP, DUT, FOSL2, OCSTAMP, RHCG, COLEC12, TMEM97, CSF3R, SLC7A8, SRPRB, SEPTIN4, PDE4D, BRCA1, ZNF331, F2RL3, THBS2, HAPLN1, HGF, PARPBP, NCF4, CCDC88C, DCAF4, IL16, POLR1E, MCM5, SMC2, SPHK1, ZNF804A, CENPS, NALF1, MGLL, RPL10A, DDHD1, ITGAD, PIAS2, CCL20, CENPH, VTN, GFPT2, RAB27B, TMEM106A, DOP1B, INSR, SEMA4A, FAM131B, PFKFB4, IMPA2, TRAP1, TMEM140, IL11, NR2C2AP, PLEKHH3, NDRG1, GBP2, TACC2, EBP, COL11A1, GREM1, LYSMD2, NDUFS3, C1S, BIRC5, ANKRD28, ZBTB7C, NR2F2, MRPS35, SERTAD2, FILIP1L, EXT1, RCSD1, TRAF1, TNFSF10, LONRF3, ORC1, GCLC, LIG4, TEC, CYP2U1, AMOTL1, MICALL2, NR4A2, CEACAM1, ERRFI1, NCAPH2, AKR7A2, BMP4, AMZ1, ODAPH, TOMM40, EPSTI1, KBTBD6, SEL1L3, PROC, CHIT1, SNX14, PRMT2IP, GPC3, ZBTB20, SAMD9L, STING1, KIF2C, SIRAL2, SLC1A4, CTNNB1, ZNF22, HSPA1B, PDE4B, SENP7, NCS1, CASP1, KANSL1L, SLC7A1, TREM1, AMIGO2, SERPINB9, ITGBL1, DNTTIP1, PRICKLE2, RAB37, HOPX, ATP8B4, FOXM1, DDR2, PCDH7, BRD3OS, SLC35E4, LUM, PHLDB3, TBL1X, IL7R, IFI30, ITGA6, CREB3L1, NOTCH3, DNAAF5, FES, MOB3B, SH3D19, PEAK3, TBX3, MCM10, TRH, FGF7, SOBP, TMEM14A, COL1A1, APOL3, GPRC5A, SRGAP2C, EBLN2, CLEC4E, LRCH1, GAL, AKAP6, C1RL, HMGCR, LRPPRC, IL12RB1, LIPT1, RCCD1, RAB40B, NDRG4, FOCAD, FGF5, LRFN4, PEMT, CD1D, PHACTR1, DUSP8, TIPE1, TRAFD1, NLE1, RECK, BDKRB1, NDC80, GIMAP4, ARL17A, MOCOS, WDFY2, MCC, CHST7, MAFB, TFPI2, STIL, MAP3K13, C5orf15, SRGN, HK3, SIGLEC15, PLPP1, PRXL2B, IL32, RTP4, BNC1, LGALS3, ZWINT, CCL7, PFKFB3, PPP1R3G, PPP1R14A, FANCI, SECTM1, WSB1, MYO1G, BCAS3, SEMA3C, CLDN1, CLCN5, IL1B, GEM, MLF1, HSPBP1, CEACAM21, RHEBL1, BTN3A3, SYNGR1, DMTF1, TMEM43, LRRC3, SLC22A3, PPP1R13B, SSTR2, IGLON5, VARS1, SUV39H2, LONP1, CD200R1, EMILIN2, METRNL, CCL3L1, SLC35F2, PIGR, ST3GAL1, PTGS2, FSBP, NEDD4L, XPO6, TDRD9, LIG1, GPX3, MAGI3, SLC22A5, NRN1, PSMB9, DOCK3, CXCL5, LAG3, PATL2, H1-5, UBE2T, CFH, VAMP5, MATK, ALPK3, TMEM26, RNASE1, CCL8, PLAAT4, SERPINE1, H2BC5, TPX2, TMEM60, GFRA2, H2AC6, CRLF3, FAM161A, BCAR1, HSPA4L, TAL1, CLSPN, TNNT1, GGCT, UCHL3, CDH3, ZDHHC2, SULF1, SULF2, NUP210, HAGHL, SHCBP1, ZNF367, CSRNP1, GPC4, NOC4L, ISG20, STARD10, ENAH, CCP110, ADAMTSL4, PKMYT1, GPR171, TCN2, CDC6, RNASEK, EFEMP2, MMRN2, PROCR, MSH2, CD1E, PAQR5, RGMA, PENK, FHL2, EFEMP1, HIRIP3, RGS16, CPT1A, SYNPO, CLYBL, CXCL12, ZBTB39, SLC1A2, ANTXR2, TM4SF1, CYP1B1, IKZF4, AMOTL2, GTF2IRD1, TEX2, DNAJC9, SNAI2, ADAMTS5, C11orf96, TMEM223, HIP1, NLRC5, CHMP4C, PELI3, TIFAB, CCL4L2, MCL1, PMEPA1, ZNF552, THBS1, CORO2A, CTSL, CARMIL1, DSG2, SOCS1, ADGRE3, PADI2, CDC25A, P2RY6, IL10RA, WDHD1, EPB41L2, PIM2, CCN2, TFAP4, MSANTD2, DDIAS, ARID4B, PFAS, GDF6, GPNMB, SPIN4, ZFAND2A, GFOD1, BTN2A1, NEK6, MOB3C, MYBPH, SMIM10, POLB, TENT5A, CAV2, RUNX1, SMC4, MSRB3, GIMAP6, DNA2, RAPGEF3, NCAPG2, FEM1C, ZNRF1, C1QBP, DHCR24, SH3RF3, FOLR2, BDNF, PROX1, CDC45, CCNE2, GIMAP7, ANK3, IFI27, OIP5, DUSP2, CSTA, KIF15, CAMK2N1, SLC30A2, ANAPC1, SLC11A1, KCNJ10, GIMAP1, UBE2C, MRPS5, PDE7A, COL6A1, HAAO, SHC2, P2RY8, CCNA2, GNA15, IPO5, BIRC7, MMP7, ISM1, FPR2, TAP1, FCER1G, GRK5, ITGA9, PDGFA, CD93, FPR3, TMEM132A, IL1A, ABCB8, S100A8, NRGN, ANKRD22, HMGB2, LGALS9, DGKH, STEAP1B, ADAM19, LIMK2, TMEM131, MRM1, PRR5L, B3GALNT1, TRIM36, RAB11FIP4, NANOS1, HPSE, XKR8, PLAU, AIM2, SELPLG, NAF1, MLXIPL, MYOM1, DIPK1A, TNNI2, LIPG, CHST14, MTFR2, SVIL, SLFN12, TSPAN9, KIF18A, MCM7, C3AR1, SYNPO2, DLX4, HRK, CASP10, DHDH, ICAM1, PARD6B, CISH, MOSPD1, SPATA18, BEX1, ICAM2, ARMH1, CIITA, CENPE, CNKSR3, POLD1, C12orf75, LILRB3, BATF, KAT2A, RGS9, TRIM21, SEMA4B, P3H2, KIF23, DLC1, CCDC8, PIEZO2, AKAP17A, DDR1, TLN2, VCAN, TOR1B, POC1A, IL15RA, CYP27B1, ABCB9, SLC1A5, TNFAIP6, TMEM150B, ATAD5, NMRK2, GTSE1, TNFAIP2, CRABP2, JAKMIP2, CKS1B, ITGB5, TGFA, NME1, SASH1, ITM2C, PAPPA, DNM3, PYHIN1, VSIR, ADGRG1, CD9, MRTFB, TLE1, CCL17, NHP2, COL4A2, TTK, FNIP2, GXYLT2, KIRREL1, CCL13, ERAP2, ACOT9, RESF1, FNBP1, PXDN, EME2, DHRS11, ITGB7, BBS5, AKAP5, ALDH1A3, INSIG1, HTRA4, CASP5, ENDOD1, TOR4A, PROB1, GPR157, TRIM52, PPP1R16A, HCST, COL1A2, APOL2, ARID3B, CLEC19A, SPSB1, MXRA8, REEP4, LTB4R, CDK4, C1orf226, DCSTAMP, MSRB1, SLC25A29, DZIP1, SLC38A1, FAM43A, HOXB4, CD72, DMD, NR6A1, VWA8, FCGR3B, NEK2, CHCHD10, PCNX1, DRAXIN, ZNF276, NOD2, JCAD, LILRA6, GAS2L3, PDLIM4, CNN3, IFT122, STAT4, CEBPD, FOSB, SREBF2, MMP10, CD300A, IFNAR2, MMS22L, PARP9, RBM4, E2F2, NUMBL, EXOC8, CDKN3, EDN1, NT5E, RBMS3, XRN1, STARD13, QPCTL, DEXI, C21orf91, LGALS12, FASN, MMP25, CDC7, ASPHD1, FUZ, SORBS1, TRIP13, PARP14, THBS3, ID4, LINGO1, KDM7A, CDC42, EID2, GBP5, EDIL3, MFSD6, POLQ, MGST1, RYR1, FOS, ADAM8, CALHM6, MICAL3, FCGR1A, CDH23, NDRG2, IGF1, RGS2, TAF9B, KCNN4, CFD, CTSV, NINJ1, CDH11, F2RL1, PCLO, RNF128, CTSO, NSUN7, APOL6, CTLA4, RBPMS, SLC15A3, H2BC7, EEF1B2, FGR, PPP1R16B, CCNB1, ZDHHC9, FAM13A, ETV1, ADAMTS15, TMEM117, FARSB, SIPA1L1, PLA2G4A, RGL1, RASGRP4, MAD2L1, CYGB, NUDT6, DNAJB4, AIG1, TRIM32, LGALS2, IGFBP6, SQLE, GINS1, VPS9D1, IQGAP3, DBI, CHI3L1, H2AC14, GPR132, NREP, ADM2, CD70, C17orf114, DYRK2, MRM3, DUSP7, ALDH7A1, CYREN, CDCA8, TMPO, CD38, SESN3, KIF21A, HHAT, ZNF503, AHNAK, LTA4H, GNG11, ADORA3, SCARF1, GAL3ST4, CLEC4A, EPHA2, KIF20A, SLC5A6, ASB2, PLEKHA7, ASS1, LOX, CYP27A1, SLC31A2, MS4A14, PHB1, PLCD1, PTPRN, COCH, RAC2, MVD, TAP2, KLF4, SPEG, BEND3, HELLS, SPINT2, POLE, FBXW9, APOBEC3F, CD40, FCGR2B, LYVE1, MAP3K6, RHOB, MBOAT2, SCD, EXTL1, COL4A1, COMTD1, ZRANB3, PAFAH1B3, EGR1, P2RY14, GPHN, KCTD16, GJB6, CSF2RB, PLCB1, RASGRP1, ASPHD2, SPC24, RFC4, CXCL16, DKK2, RHOBTB2, CDCA2, DGKG, CELSR1, SLC40A1, AMOT, SERPINF2, MDH1, TTC3, EFNB1, LTB, BCAR3, UGP2, FSTL1, MYO6, CNN1, CD84, RSPO3, GAS6, PTPN13, IL15, BCL2L14, GPR160, MSRB2, CCDC80, SPP1, MNS1, HCAR3, GPC1, RECQL4, G0S2, ACADM, MUC1, IL18BP, STK17B, ETV7, FAM117A, TM4SF19, MYL12A, HLA-DOA, POU3F1, CCDC149, CDKN2C, TPST1, LIMCH1, CDCA7L, RPP40, IFT172, C1GALT1, E2F1, QSOX1, CHTF18, MCOLN3, FRK, MPHOSPH6, ANKRD12, COL3A1, RBFA, H2BC12, SIRPB1, UCK2, PIK3R5, ASPM, MEFV, TNFSF12, FLRT2, KCNJ15, PLK1, ABCA2, CCDC170, H2BC11, DOT1L, COL5A2, ZNF786, EXO1, CD6, AFAP1L1, RASL10A, CARD16, DOK2, SHPK, FDCSP, IL10, CNIH3, ADAMDEC1, MPEG1, TMTC1, CENPF, BLM, TLCD2, FKRP, BCL11A, GBP4, APOL4, BUB1B, CDCA3, PTGES, SNAI1, TRAF5, RAD51, SLC25A30, SKA1, CXCL6, LPAR6, NAB1, PRADC1, CFB, CDKN1C, IL33, SPOCK1, ZDHHC19, MMAB, NR1H3, POLE2, NES, RRM1, NDC1, HIF1A, NPY, TMEM229B, RHOBTB3, RUNX3, IMPDH2, BAMBI, IRAK2, LSR, KCNE4, TAF1A, TRIM72, NDUFB9, ACOT7, CEP55, ITGB8, HMMR, DDX51, TYMS, SLC25A37, B4GALT6, MAP10, ISG15, COLGALT2, ITGB1BP1, CLUH, B3GNT8, PLPPR2, ST6GAL1, NAP1L1, IGFBP7, CXCR4, SIGLEC5, TPM1, PRPS1, AURKB, SSX2IP, ONECUT2, IER3, NTNG2, ZFYVE27, SPATA13, RNFT2, ADCY3, CIT, RRP12, MCM8, CYRIA, SLC6A7, LAMP3, MSI2, IFT81, ZFP36, FAM81A, RRM2, RBMS2, SLC30A3, FA2H, SATB1, TMEM41A, CHAF1A, EPB41L3, SEMA4D, USP54, SGK1, RCAN3, FANCE, CSF2RA, SLC17A9, PRSS23, IRF7, HLA-DQB1, HS3ST1, CLEC6A, ADAM12, ESCO2, DLL3, CHCHD6, GOLM1, KAZN, PTPRG, TPD52, EPHB3, NTM, POLD2, USP2, CHST13, RAB30, DIRAS3, ZNF230, SCFD2, MS4A7, CMPK2, GCH1, CYP4X1, RRAD, NRIP3, E2F8, TSC22D1, NEXMIF, BAZ1A, ROBO1, FCGR2A, EIF5A2, PPBP, MYOZ1, CXCL3, NCF1, DYNC2I2, ATP2A3, RAB31, GPR141, RBP1, EZH2, HDAC9, YAP1, MELK, TACSTD2, HYAL3, STEAP3, C9orf72, PIK3R6, OLIG2, THRA, SMPD3, IGFLR1, POLA1, EGR2, EARS2, TYMP, PDE9A, ATIC, MIPEP, PLEKHH1, CCDC15, NTHL1, KIF14, RSAD2, SDC1, RADX, PAICS, UTP20, CCDC85C, TIMP3, SLC30A4, FOXN2, KIF11, NAMPT, RFC3, GPR35, SLX4, SOX11, GNAI1, JAK2, LPL, FAM50B, TNS2, DTX3L, IL3RA, H3C10, BPGM, CEACAM4, WDR76, STAC, SLC1A3, PTPN14, GIMAP8, KRT19, FMO4, CYB561, HEG1, SYNGR2, ZNF697, PRKDC, DCUN1D3, LRRC8A, PFKP, TAGLN, AGPAT3, IL6, GOLGA7B, AKNA, FAF1, ZSWIM1, CTSK, NUFIP2, MRPL24, LAMP5, DOP1A, OAS2, CD209, HAPLN3, MVK, GRIN3A, SH3RF1, TBCC, AP1S3, PDLIM1, ADAMTS12, DIAPH3, SPON2, CENPU, BCL9L, FLNA, PDPN, SGSM1, ADRB2, CXCL1, CKAP2L, ADGRE1, GPR65, RAB6B, LACC1, CD300E, GLCCI1, NDUFAF4, CENPN, BTN2A2, CRISPLD2, ODC1, TMEM45A, DTL, GRAP, ITGA1, RGS4, HJURP, GSTM4, GPAM, TIMM50, VWCE, CUL1, SKA3, F2RL2, MAP2K6, GP1BA, KCNJ1, CXCL11, CCL2, SPRY1, APOBEC3G, CMKLR1, PITX2, RSKR, UBE3D, MCM6, METTL1, CD86, RSRP1, CDT1, PHLDA3, SHISA4, CISD2, ACP3, TUSC3, PLCL1, FFAR2, NIBAN2, NUF2, H3C6, PBXIP1, IGFBP4, TENT5C, CDC20, RARA, KIF4A, TMEM98, S100A9, TIMELESS, NOL3, ANLN, WEE1, RANBP3L, THEMIS2, ACSL1, ARL4C, FKBP10, FBN1, HTR2B, PSAT1, PHLDB2, PAWR, CCNA1, PPM1N, DSCC1, F2R, TLR4, ATP7B, FDFT1, KL, PSD3, CLMP, LDLR, NUMB, SLC28A3, PLAT, CASP4, CENPI, HSBP1L1, CDCA5, RNF213, H2AC21, TGFBI, FBXO32, GAREM1, IARS1, RHBDD2, SPACA6, GINS3, SLC25A20, KIF22, SLC22A4, SCAMP5, PTGER2, CDK1, CBR3, GNG2, LPAR1, SMAD3, CAV1, SNX20, TDRD3, NFATC2, ELMO1, PCSK5, NCR3LG1, MB21D2, HAMP, MCM3, PSTPIP1, CENPO, FAM171A1, KIF18B, TCF19, TGFB2, PFDN5, ITK, ANXA3, NOS1AP, CADM1, ATP6V0D2, TMTC4, PDE1B, MIS18A, DCBLD1, GBP7, ASPNAT, CST7, CAP2, PLOD2, CENPK, TMEM50B, STX11, CAMK2B, ARAP3, ZNF316, ENHO, CXCL2, OLFML2B, PUS7, DKK1, JUP, TLR2, SOWAHD, TXN, EXOSC5, FKBP5, RTN4R, LARS1, CENPA, CD200, C1orf159, DCBLD2, THY1, KLF2, ALDH5A1, DDX11, ATP13A2, ATF3, PIMREG, TRIB3, QTRT1, IFITM3, RTKN, ATP5MC1, ENPP2, TCF7, SDC3, EVA1B, IRF1, RNF19B, MTM1, ST6GALNAC5, PIK3R3, IL2RA, LRRC75A, C3orf18, XAF1, TNF, MYBL2, DIRAS2, TBXA2R, TRIM2, INSIG2, HBEGF, SLC25A25, CHAC1, SSH3, C1orf162, TNFRSF12A, PANX2, FGD3, RUBCN, PILRA, CD109, TMEM91, CA2, ASCL2, CDKN2A, PCSK7, MSMO1, MID1IP1, MRTO4, PKD1, GADD45B, TBL2, ANKRD63, ANKEF1, SAA2, LIPH, GLIPR2, ZSWIM3, RHOH, GINS4, SAAL1, ZMAT1, FBXO5, CALD1, PRC1, DPH2, CEMIP2, CAD, ZNF136, SIGLEC16, SAT1, MEGF9, EFR3B, CARD11, RAB3D, RFC5, TEAD1, NOG, CMIP, LILRB2, TRIM14, P2RX1, PXDC1, FADS2, IFIT3, FAM241A, CCNE1, FEN1, IDO1, DNAJA3, FZD7, ZFP36L1, SPC25, INHBA, ERC2, SELENON, FNDC10, KIFC1, RHOU, OASL, ZNF26, CDPF1, ITGAX, SLC44A1, BCL2L11, NFIX, EFNB2, ACOX2, CCN1, IL31RA, GPBAR1, ATAD2, ZBTB6, TRPV4, ANG, FCMR, SLC16A6, LRRC8C, GPER1, LIPA, CYSLTR2, CLSTN2, ZNF738, EPB41L1, STIP1, TGFBR2, U2AF1, CCDC112, CGAS, TMEM255B, DOCK4, FTCDNL1, PPARG, KLF3, DTYMK, PMP22, REXO5, CENPM, CDH2, ZBTB18, SRM, TIMM10, SLC7A11, DUSP16, TMIGD3, LPAR3, TTC9, RRP1, DKK3, ARHGAP11A, NCAPH, DHRS9, TRERF1, TSEN34, FUCA1, AAAS, COL8A2, GRAMD1B, FAXDC2, SYPL2, ERG28, NFIB, TLNRD1, P3H3, RFLNA, AQP1, GUCY1A2, HIC1, GDPD1, RAP1GDS1, ALDOC, TTC8, CSF1, FBXO6, DUSP4, DAGLA, MPC1, DGKI, BIRC3, PAQR8, CD226, NECTIN4, PDCD1LG2, LILRB5, CIP2A, GCAT, IFI44L, WDR5B, SLC2A13, ZBTB8A, RAB3B, ANGPTL4, SFXN4, SIDT2, NXPH3, TIE1, BANK1, CABLES1, FPR1, PPM1H, FDPS, DPYSL3, ATXN7, ALCAM, GPR183, H1-0, ATP1A1, PLSCR1, DLGAP5, CYP19A1, TIFA, DPF3, FFAR4, LDLRAP1, H2BC21, ANKS6, IFI35, ASF1B, TPRG1, C19orf38, NTN1, NPPB, CCDC34, WWC3, GDF15, LILRA5, RPS6KA2, MS4A4A, MRC1, KANK1, APBA3, LARP6, IGFBP2, ABCA1, MFSD12, WIPF3, GALNT12, FARP2, TNFSF13B, CLEC12A, CLN3, TRMT1, PERP, TFAP2C, ASGR2, TMEM236, HIVEP2, KSR1, NPNT, TASL, SNCAIP, CASP7, TK1, ACAT2, DEPDC1B, FGD5, DOCK5, OSMR, DLX3, CCR1, SCIN, SLC39A10, HS3ST3B1, ST6GALNAC4, EEF1AKMT4, LAMB1, SNAI3, TIAM1, LYPD5, NDUFV1, PTGFRN, SACK1G, LARGE1, HOXB5, NUP188, LRP5
Column: 401_2025_2878_MOESM1_ESM.xlsx-Pro-inflam_PGE2_vs_veh-Unnamed_0

Genes (844): DUSP5, RNF213, GPR65, LPAR3, SLC7A11, CORO2A, TIMM50, ICAM1, SGSM1, PARD6B, FZD7, TRIM32, GNA15, OAS2, EHHADH, IFT172, SAMD9L, LTA4H, ITGB3BP, DYNLT1, CCL7, SERPINB9, B4GALT6, APOL4, SLC15A3, LIPA, ZNF516, PCNX1, NEDD4L, FADS1, FRK, FOS, TMEM132A, SLFN12, PFKFB4, MPHOSPH6, IL16, GBP3, HYAL3, DLX4, CGAS, GTF2IRD1, TMEM106A, LRPPRC, PIK3R6, DUT, FAR2, WEE1, PROC, GUF1, TNFRSF21, SLC25A30, BPGM, UTP20, TNFAIP6, MYO1G, PMEPA1, PLPP1, FARSB, TNNI2, APBA3, HS3ST3B1, TLE1, TPD52, SAA1, ASCL2, MDH1, MLF1, HGF, MGST1, RBM19, CHIT1, REEP4, PDGFA, TRERF1, DLEU7, GIMAP6, GINS1, CD84, CCNA1, GGT5, MRM3, CPEB3, RPP40, ZNF674, THEM4, ANPEP, G0S2, ATP2A3, LONRF3, CCR1, MOB3C, AIG1, FGFR1, LTB, TMEM91, IL6, TLR4, TOR1B, SPATA18, GBP2, ZFP36L1, GOLM1, ACP5, ZBTB8A, ELMOD3, ACADM, EVA1B, MRPS5, MFSD12, SEMA4B, GIMAP5, UBE3D, CAV1, MSMO1, BLM, WDHD1, MID1IP1, DGKH, PAPLN, SLC25A20, CELSR1, ENDOD1, USP54, EID2, DDIT3, PSAT1, ZNF260, TRIM2, SIRPB1, DOCK5, SLC22A4, CENPS, ATF4, TRIM52, CISD2, SLC38A1, CXCL11, RSAD2, STAT1, SLC25A29, ADCY3, TMTC4, ALPK3, KCNJ14, GIMAP4, CHCHD10, TRIM21, P2RY1, TLNRD1, BCAT1, PCBP4, TNFSF13B, PELI3, RUNX1, LAMP5, BCAS3, TIAM1, B3GALNT1, ZNF503, SLC31A2, S100A12, EARS2, CDCA7L, BCL9L, IKZF4, FGD2, TMEM255B, FAM117A, PKD1, MVD, QTRT1, SLX4, HAPLN3, CCDC15, FCHO1, CNIH3, RAB6B, WWC3, H2BC12, DNA2, FTCDNL1, PRKDC, PSTPIP2, SIGLEC5, DGKG, TRIM14, ARMH1, CLEC4E, PXDC1, FDFT1, RESF1, STX11, RPS6KA2, ERC2, FLNA, FAM43A, ANKRD12, CCP110, TMEM140, DGKI, GAL3ST4, PLEKHH1, ZFYVE27, B3GNT8, MMS22L, SOBP, POLR1E, GPAM, AP1S3, RNFT2, KAZN, PFDN5, CCDC112, MCL1, FHL2, FAXDC2, METRNL, CYP27A1, MCM6, SLC25A35, TMEM229B, NAP1L1, ACOT9, IFT122, SCD, SORBS1, KCNJ10, NECTIN4, NUFIP2, ZBTB34, CRLF3, RTP4, TRPM2, TIMELESS, DDX11, SLC7A8, EPB41L1, GAREM1, TGFBR2, FES, ADAM8, TMEM236, IL12RB1, GCAT, UGP2, PRIM1, LILRA6, IL31RA, GEM, TPRG1, C1QBP, MPV17L, NCF1, TNFSF10, ITGAX, ZSWIM3, CD274, DNPH1, ADGRG5, ADM2, IFIT5, DMTF1, TNF, TTC8, TNC, ZSWIM1, IFIT3, KBTBD6, EIF4A1, JUP, SDR39U1, TIFA, LRG1, H2BC21, GPNMB, IQGAP3, MCOLN3, TNS2, MNS1, LILRB3, NOL3, MCM5, ETV7, RBM4, APOBEC3G, NET1, C1orf159, SH3D19, PLCL1, TBCC, CIP2A, ISG15, CLYBL, RTKN, FARP2, OTOA, PHB1, NHP2, COL18A1, CEACAM3, GPHN, GBP7, PCLO, CTSK, ROBO1, LYPD5, PSMB9, COL6A1, BRCA1, NFATC2, RASAL2, ELMO1, EMILIN2, ALG8, DTX3L, PSRC1, TLCD2, DNAJA3, CD300A, CDPF1, SYNE2, CUL1, PTPRE, AIM2, IFI27, ZNF316, NDUFS3, FANCE, TACC2, HCST, C21orf91, TNNT1, ANKRD13D, FAF1, SEPTIN4, NANOS1, CHCHD6, SYP, PARP14, ALDOC, BAZ1A, SENP7, NOC4L, CDH23, CTTN, ZNF552, INSIG1, ZFAND2A, ADGRE1, C3orf18, ASS1, MAP2K6, MPEG1, TAF1A, CYP2U1, SSTR2, ZNF660, PHF23, NPTXR, DCUN1D3, PHLDB3, DLL3, APOL3, NTN1, RGS14, TIMP3, CEACAM21, LYSMD2, FNIP2, XKR8, FCGR3B, GCH1, HCAR3, HSPA6, TRMT1, ATP1A1, KCNJ15, IRF7, TOR4A, ICAM2, TMIGD3, LDLR, GBP4, IMPDH2, HHAT, TIPIN, SH3RF3, NDUFA10, PCK2, SRM, FDPS, MECR, ZNF276, SMC4, FGL2, EFNB1, H2BC11, LARS1, STAMBPL1, GLRX, CD40, NRN1, EXOSC8, CPT1A, AFAP1L1, SASH1, FCER1G, TMEM43, RANBP3L, SLC16A6, FGD3, KREMEN1, ATAD2, SCN9A, CPAP, RNASEK, FAM50B, TAL1, ANKRD22, AAAS, CLEC6A, ZNF136, CFB, C1GALT1, IDO1, TMEM117, ZBTB20, PLAAT4, PLCD1, NCKAP1, PAQR8, FMO4, ZBTB6, WDFY2, ZDHHC2, SLC39A10, CADM1, ALCAM, ZBTB7C, TMEM223, KAT2A, AAMDC, TBC1D2, VWA8, CSTA, SREBF2, TMEM131, POU3F1, GUSB, IL1A, DNM3, STARD10, MOSPD1, ZBTB39, ATIC, ZNRF1, ITK, TIMM10, POLA1, FOXN2, DAPP1, CLDN1, HSPG2, CCL18, TNFAIP2, SMCO4, MAFB, ZDHHC9, SHISA4, FCMR, NUMB, WSB1, ZNF738, PLPPR2, COL6A2, TASL, ADAP1, NDRG4, DDX51, IFI35, SNX14, WDR74, ZNF211, IL18BP, TIFAB, CYB5R5, CCDC34, HSPBP1, SELPLG, MRPS35, DUS3L, EPB41L2, SLC25A25, BBS5, CAB39L, ABCB1, CTSO, IL15RA, GDF15, ARRDC3, INSR, LRRC8C, CCL2, TMEM50B, DDIAS, GIMAP7, UPP1, GPR35, MAP3K13, BTN2A1, HIVEP2, STEAP4, CYGB, CD9, TENT4A, SPEG, VWCE, PIK3R5, PLEKHA7, ASF1B, ASPNAT, CCL8, KDM7A, SGK1, SCARF1, ATP7B, ARID4B, DEXI, IL11, RAP1GDS1, PLA2G4A, NCR3LG1, ACOD1, FNBP1, ERAP2, MVK, DPF3, TENT5A, MAP3K8, MRPL24, MAP10, DUSP8, PEMT, SRPRB, CLCN5, SH3RF1, CHEK1, EDN1, WSCD1, XRN1, GBP5, CASP7, ZNF230, OAS1, ATAD5, MMP25, SPSB1, EXT1, SNX11, MYL12A, TYMP, TMPO, SCAMP5, HMGCR, QSOX1, EXOC8, CASP1, LONP1, ALDH5A1, CLEC12A, ZNF26, NCS1, GGCT, CDK4, SDC1, GLIPR2, THBS3, ADGRG1, DNAJC9, FEM1C, FLRT2, PBXIP1, TNFRSF12A, SERPINF2, WDR5B, SLC1A2, JAK2, CLDND1, ZNF22, FYN, PTGFRN, ABCB8, SOCS1, IFITM1, MMP10, H3C6, MTFR2, AMZ1, SAA2, CASP5, CSGALNACT1, DTX1, ISG20, SLC5A6, DUSP19, PRR5L, ABCA2, TBC1D10C, NAB1, P2RY14, AMOT, DOP1B, CYB561, MUC1, PPM1N, CHST14, MPC1, ABCG2, FOCAD, DKK2, FNDC10, MMAB, ZBTB7B, CCDC8, BNIP3, TRIB1, ACACA, IRAK2, TRIM36, CHAC1, BIRC7, ADK, AHNAK, PRRG4, EGR1, APAF1, GUCY1A2, RARA, CYP1B1, MTM1, TRAFD1, THEMIS2, U2AF1, CDC42SE2, OSBPL6, COL4A1, FCGR1A, PSD3, NTHL1, ARAP3, LAG3, CDK18, NCAPD3, EFNA4, TDRD3, APOL2, SCG3, APOC1, PTPRG, ALDH7A1, ZCCHC3, JAKMIP2, DHCR7, B3GNT5, KNTC1, EEF1AKMT4, CXCL10, AXL, EXTL1, CTSV, SMAD3, CALHM6, PIAS2, NR2C2AP, SLC30A2, LRRC3, AKR7A2, NME1, LPIN2, CAD, BCAR1, FSBP, PPP1R16A, AKAP17A, NUP188, UCK2, MAGI3, SMC2, TAF9B, GCNT1, CSRNP1, BANK1, HELZ2, NINL, KLF3, IL1B, LGALS12, CACFD1, VAMP5, BTN3A3, COCH, PCSK7, AGPAT3, IRF1, BIRC3, XPO6, MSRB1, TRIB3, VCPIP1, SIGLEC16, SH2D2A, ZRANB3, CH25H, IPO5, HEG1, TAP2, DHRS9, GLCCI1, STING1, FKRP, BATF, TAP1, APOBEC3F, RNF19B, SAAL1, SLC20A2, ITGAD, SOWAHD, IGFBP2, ITGB7, GRIN3A, MSANTD3, DNAAF5, PEAK3, MEFV, MSANTD2, POLE, NCF4, SYNGR2, TTC3, ITGB5, EBP, ATP13A2, APOL1, HAMP, PPP2R3B, GRAP, RRAD, VARS1, PROB1, PYHIN1, NLRC5, TAGAP, H2AC6, DHDH, GFUS, GAS2L3, RHEBL1, ERG28, CNKSR3, SRGAP2C, KIF21A, APEX2, MIS18A, IFIT2, MAP3K6, C19orf38, LARGE1, FBXO32, ACSL1, EEF1B2, PDE1B, APOL6, NEDD4, ADRB2, ONECUT2, DOP1A, MICAL3, SSH3, POLB, EME2, PRADC1, SNX20, MRM1, PPP1R3B, SLC25A28, CHST7, TFAP4, CCDC85C, URB2, TPST1, GPR84, RBBP9, TBL2, TSEN34, INHBA, IFT81, HIRIP3, IFI44L, PATL2, TMEM176A, BTN2A2, TXN, STEAP1B, ZNF786, IARS1, HMGB2, ATP6V0D2, NAF1, NDUFV1, B3GNT7, CASP4, ITPKB, ASB2, CYREN, SLC25A37, MSI2, MTMR2, FBXW9, H2BC5, LIG4, NREP, GBP1, BHLHE41, RPL10A, PARP9, SERTAD3, CMPK2, FBXO6, RFC4, MRTFB, C5orf15, NUDT6, SLC35E4, HLA-DQB2, ADAMTS15, TMEM60, EXOSC5, SLC1A5, BCL2L14, INSIG2, CD22, IL15
Column: 401_2025_2878_MOESM1_ESM.xlsx-Pro-inflam_PGE2_vs_veh_-_unique-Unnamed_0

Genes (1272): KYNU, ADPRM, TIAM1, PIPOX, POLR1G, IL10, P2RY11, AFAP1L1, UHRF1, DKK2, CXADR, NCAPG, HK2, LRIG2, TRIM54, ZEB1, MAGOHB, LTBP2, SLC1A2, GCNT1, RWDD2A, SPRY1, EGLN3, LRRK1, KIF4A, MRNIP, MSC, TOP2A, CCL8, AOPEP, NBPF1, TLCD2, CHST10, RIPK2, AQP3, DUSP15, ITK, PTGES3L, ATP5MC1, NDRG2, TACC3, HNRNPA1L3, SCFD2, CBFA2T3, ALDOC, PHLDB3, MAMLD1, NEXN, PRSS36, NUPR1, LRATD2, TRIM14, KDM6B, PMVK, NAIP, ZFYVE28, RFC3, PRPF40B, CCNE2, SNAI1, NTN1, TLR3, MFSD2A, PRR11, RRP15, ARHGAP20, GIMAP7, JMY, CORO7, MVB12B, MYBPH, MGST1, HLA-DQB2, IKBKE, QTRT1, PLD1, DAGLA, ZNF366, TRAPPC14, GPR153, CDC20, KLHDC8B, CST7, PPDPF, KNL1, CNBD2, NR4A3, UBE2T, ADCY8, ABHD5, SEMA4A, OSGIN2, MFNG, NEIL1, IFT81, CCRL2, HSPB1, CMKLR1, OSBPL6, KLF4, TPX2, LILRA1, CD93, GPNMB, FAM110A, CSPG4, PNPO, DDX39B, KATNAL2, ANKS6, YPEL3, CD22, CCL20, MICA, DCSTAMP, SERINC2, TMEM98, DDIAS, MYBL2, CLEC4E, ADGRG1, MCM10, H2BC11, SPTAN1, VNN2, AURKB, TMEM163, ENGASE, KAT2A, PDE4DIP, TMIGD3, ADM2, CDK6, SLC67A1, CSKMT, CYSLTR2, PFAS, AHI1, ASAH1, SPOCK1, ALG14, FLRT2, SLC11A1, RBMS3, SLC36A1, TMEM120A, CENPX, SIPA1, LPCAT2, PHF7, OCSTAMP, H1-5, LRFN4, TBC1D17, DOT1L, TRAF3IP2, HMGB2, PDK1, NEDD4, TBXA2R, SLC2A3, CCNA1, ASS1, TTC32, SPTLC3, MYO7A, WDR76, CTH, FOLR2, NFIB, PPP1R3E, MISFA, AP1S3, G0S2, CDT1, TNFRSF10D, DIXDC1, SRSF6, LYNX1, ZNF251, LIMD2, CCDC122, CCDC9, CRACD, S100Z, MXD4, MYO1E, B4GAT1, PNPLA7, COL9A2, IFIT1, PAPLN, RUVBL2, DPYSL3, PPARGC1B, RAB40B, TRIM72, ACP5, NCAPH, MCM3, DSCC1, CACNA2D1, COL8A2, CDCA7, CD70, PHYH, TPRA1, CHAC2, CELSR1, DHCR7, ICAM4, DIRAS2, LGALS3, PRICKLE2, WHRN, GUCY1B1, CR1, TSPAN10, DZIP1L, PPP1R15A, EPHB2, CDCA2, TNNI2, CD1C, LYSMD1, CDC45, RAB20, CD6, GPR183, C3orf70, ZDHHC19, S100B, GGACT, PTPRN, SLC7A5, MFSD6, SLC3A2, UCK2, NHP2, RECQL4, CCL5, TMEM222, BNIP3, PER1, SLC7A2, SLC2A1, BEND3, RARRES1, CREBRF, SQSTM1, IL6, CBX7, PAQR4, ZNF419, GIMAP5, ATP13A3, CCL18, CRABP2, HIVEP1, FAM111B, LSS, ZNF618, ISOC2, ITPRIPL1, GABARAPL1, HJURP, INHBA, ERN1, HSBP1L1, CASP5, RRAD, NR4A2, MT1A, DHRS4, CAPRIN2, XXYLT1, STAC3, CCL13, GNAI1, MIMS2, KDELR3, KCP, XYLT1, MATCAP1, HMGCS1, HSPBP1, CC2D2B, TLNRD1, SKA1, ANKDD1A, KHK, H2AC8, BDNF, ARHGAP11A, ZFP28, TELO2, CTPS1, XYLB, IL1B, LILRA6, DNAJC1, NET1, SNRPA1, HTR2B, ATAD3A, VCAM1, CENPF, RGS9, ENOSF1, NINL, SATB1, DGAT2, GAB2, PMF1, TCP11L2, CSF1R, NLN, DUS3L, KCTD16, ZNF367, BUB1B, FOXRED2, RNF125, GPR171, CLIP4, SKA2, DALRD3, FZD1, C12orf57, SMAD3, TMEM97, THRA, KIF3A, CDC14B, CA12, JAK3, SLC27A3, FGD2, ADRB2, P2RX1, CALD1, ZNF627, IL11, SFXN2, MRC1, HGF, FCGR3B, NEK2, PLP2, KIF27, FAM171A1, TMT1A, MRPL24, DHDH, S100A16, ROGDI, SLC46A1, CENPO, PAX8, GPD1L, GUCY1A1, DIAPH2, GREM1, ESCO2, CXCL2, FOXM1, RTN1, FDXACB1, SAT1, LDAF1, CCDC191, ANKRD37, CNN3, PROX1, PTCRA, HS3ST2, MXD1, KRT19, NDC80, GTF2IRD1, CCDC34, GGTA1, SYT4, CENPP, PLK1, VEGFA, ARHGAP22, WDR19, HSD17B10, HIRA, STEAP4, TAMM41, KIF9, COQ10A, COMTD1, PIM2, SIPA1L1, DUSP23, GAREM1, NTNG2, APEX1, XAF1, AKAP6, IL33, RHBDD2, OAS2, BTBD19, ANG, SCAMP5, SPEG, NUP35, CD200, ADAM8, GNG2, MRPL23, FRMD3, PHF1, TCEA2, TESK1, ARHGAP4, SMAD6, KIFC1, ALKBH8, ANKRD9, RAPGEF3, SYP, NIPAL4, MID1IP1, GPRC5C, RIN2, PDLIM1, CARF, IFNLR1, ZNF10, PDGFRA, FAM117A, SDSL, FBP1, RRM2, COL1A2, HCFC2, ADA, GINS1, KIF2C, PTPRU, FOSL2, GAL3ST4, ACOX3, PRKCE, MMRN2, GMDS, ENO3, ALDH1L2, SLC30A4, HES4, DIAPH3, AK9, DDX51, TGFA, CHAF1B, RAB3IP, F11R, RGS1, HSPE1, SLC30A3, UST, ADORA2B, SPACA6, CD55, MCM5, NCF2, LRFN3, LMO2, NDRG1, NKG7, SMPDL3A, TDRKH, LPL, THBS1, LZTFL1, TESC, SPSB1, ZHX2, PTGES, TLE1, ABCB9, NEURL3, IL1A, GEM, BUB1, ELK3, RAD51, COLGALT1, BIRC5, MRTO4, BRIP1, ASGR2, EGR2, TK1, CD48, SHOX2, HRH1, DDIT4, HIVEP3, NEK6, H2AC6, RCCD1, STON2, TMEM63C, TNFSF9, MYLK, MSANTD3, ATF4, EHD4, GALM, RAB33B, ATAD5, DUSP16, PELI3, CSGALNACT2, CXCL11, MT1H, CD209, C5AR1, PDSS1, GPR157, MCM6, ADISSP, GTSE1, H2AC25, MT1B, CD180, IER3, ZDBF2, PPP1R3G, PDE4D, FASN, CXCL3, POLR2I, AMOT, HEG1, GNG11, ADRA2B, TBC1D2, RALA, PTGS2, SNRPA, LRRC23, FFAR4, SPRED1, RAB15, TREM2, LRRC32, HAUS5, MRPS28, PELI1, SACK1G, SLC16A10, CEP55, CPED1, PIP4K2C, MCM2, HCLS1, RTN4R, PRXL2B, SERPINE1, DEPDC1, HAS1, F3, SULT1C2, RUVBL1, MS4A6A, SLC12A9, MEF2C, IL23A, SPMIP4, ATAD3B, H2BC5, FDCSP, DHCR24, TUBE1, DLGAP5, CFAP36, IL21R, STYXL2, PUS1, PLA2G15, NAT9, HELLS, DUSP1, PTPRG, BBC3, PDE3B, TNFRSF9, TMEM116, HS3ST3B1, E2F8, UTP20, RACGAP1, BTBD8, EMP1, SMPD3, HPGDS, TDRD3, MT1M, GLA, SULF1, SH3BP5, AMN1, ADGRG5, SDS, PPP1R16B, PLB1, PRDM8, VSIG4, NOC3L, LILRB4, C2CD2, FARSB, OLFML3, ABCA5, RDH10, COLGALT2, HSPA13, GPATCH4, LILRB3, GABRA3, CENPU, IPCEF1, DUSP10, HES2, MNDA, COL1A1, ASIP, KLK4, PCCB, TCF7, CENPK, CYTL1, E2F2, LTB4R, ORC6, ATOH8, EMC3, CHAF1A, PRKACB, URB1, CXCR4, RHOBTB2, OSBPL5, SLC19A2, PAPPA, EDN1, HS3ST3A1, FST, INPP5D, RASA1, HBEGF, PYCARD, REV3L, STAB1, GGCT, PSMC4, P3H2, AQP9, PPM1M, CPD, FEZ1, PCLAF, FOSB, ST18, CAPN5, BATF, NANOS1, ZC3H3, RGS18, NOTCH3, OLIG2, PRKAR1B, DCAF4, ABCG1, LANCL2, RAB37, E2F1, RND3, AMFR, COL3A1, ASPHD1, ZNF250, HMGA2, STXBP1, ORC1, RAMP1, NUDT15, CD300E, FAM131B, ZNF528, AMZ1, GATM, KBTBD3, SPRING1, KLC2, ENC1, GATA3, STAMBPL1, TIMP3, CYTIP, CYP27A1, IRAK2, PAK1, DCPS, KIF20A, CLMN, GJB2, COXFA4L3, SNCA, ZNF396, HFE, GPR68, JAG1, ATP10A, CCL1, DOK2, DLX3, SPOCD1, DPEP2, CLDN12, OVOL1, FNTB, GPR82, AGMAT, LMNB1, C11orf96, MMAB, DCLK2, PHLDA2, CD36, RAB38, P4HA1, MMP2, IRS2, CBR3, CLEC10A, SLC22A3, ODC1, HECTD1, DPF3, DUSP4, SYNPO2, GPR34, SHE, DTL, MBNL3, HSPA4L, WDHD1, MACROD1, PARP6, RGS2, PIGU, ALDH1B1, CIART, HMBS, LIMA1, TGM2, CYRIA, CDCA5, NPDC1, LILRB5, FBLIM1, MMP9, LRP5, TMEM229B, PTPN7, WTAP, GNB1L, PRKCH, DNAJB9, SYTL3, TMCC3, LPAR3, ADGRE3, LSR, WDFY4, DEPDC7, WNT5A, DSC2, GRB10, TMEM37, RTN4IP1, PPL, PDPN, MOSPD1, CCNB2, NME1, CD1E, SDC3, TLR7, GASK1A, RAB9A, CLDND1, ANTXR1, IFI30, FBXO32, SHPK, SYT6, IFI44L, DNAI4, ALDH18A1, CTNNB1, PPP3CC, FFAR2, IQCK, CHEK2, VIM, P2RY13, VWCE, ITGAL, PNMA2, TIGD3, SMPD2, SRSF3, LGALSL, PDCL3, GPRC5A, DEXI, EEF2KMT, SLC6A8, PSAT1, TFAP2C, TGIF1, IGF1, COL5A1, TWIST1, TDO2, TPMT, ZDHHC14, NPHP3, DNAAF1, CLYBL, HDAC9, HAPLN3, MDFI, EXTL1, NDRG4, WDR54, RNF128, GPAT3, ITGB3, ZNF704, CYGB, HK3, ALYREF, RASGRF1, HAUS7, ZBED11, ARHGDIB, SPATA13, MNMIP1, ZNRF1, SRSF2, TRAIP, CCL24, CDKN1C, CEP120, ACOT9, SMCO4, KRT10, SHCBP1, ACYP1, C18orf54, ING1, PKD2L1, SNAI2, STRBP, SNRNP25, PANX2, SLC5A3, RABL3, ITPA, MYOF, ARRB1, GLIPR1, MTLN, ZNF483, SULF2, NFIL3, CCR1, MARCKS, HOOK2, RPS6KA2, ANXA1, CLSPN, CHAC1, SRGAP3, GINS2, LIMCH1, AARS1, MELK, CENPH, NT5DC2, VMA22, CTSL, CREM, CD302, RMI2, TM7SF2, CKAP2L, CRYBB1, GNA13, CYP4X1, AGBL3, RHOBTB1, GALNT12, CDKN2D, MT1F, SOD2, ARL4C, HOXB4, ANKRD1, SOCS3, COQ3, RNF13, PLIN2, TUBA1B, H1-3, KCNQ3, IGSF8, GK, C1RL, TTK, ADCK1, PAK1IP1, CEBPD, CENPM, GPC1, PROC, SESN3, HIF1A, SH2D2A, POFUT3, SLCO2B1, SH3YL1, PABPC4, DDIT3, SLC2A4RG, ALDH1A3, RFLNA, NMRK2, SLC35E3, NOP16, CENPI, F13A1, WDR4, SPATA6, ADAMTS12, SIGLEC1, CEP41, RGS3, SMIM10, BEST1, SRSF7, USP53, SERPINI1, PFKFB3, EIF1, OLR1, RAB3D, NEDD9, THBS3, C17orf114, BMP6, TAMALIN, ACACA, OASL, MAP3K7CL, HLA-DMA, MIPOL1, ZSCAN21, IL1R1, TXNIP, MVK, CAMK1, CD244, BASP1, FGL2, STK17B, DBN1, NRGN, GYPC, SLC7A11, SYNGR1, KAZALD1, ID3, MYOM1, SLC7A6, FHOD1, BHLHE40, TOM1, PPP1R14B, TRIB3, IL16, BLM, ZNF554, OXER1, DNM3, ARRDC4, TMEM71, AHCYL2, CCDC80, FAM81A, NAMPT, MYOZ1, ACTB, HMMR, MSTO1, MYO1G, ALDH1A2, ADGRE1, PLEKHG5, MTHFD2, RBPMS, CXCL8, NFATC2, CLDN7, KRT7, ELOVL7, PLAUR, RHCG, H1-0, FABP4, SLC22A15, MCM7, POLD1, CCDC15, TLR10, AVPI1, CFAP68, FLT1, PRICKLE1, POLA2, PASK, ARHGEF6, MTMR1, PFDN5, CHST13, PADI2, OLFML2B, TFRC, TMEM38B, SFR1, GPD1, PLD4, P2RY14, GPRASP2, PRADC1, SKA3, LOC102724159, VCPKMT, METTL9, ARMC9, PALD1, MLPH, DVL1, C19orf81, FCGBP, RPP40, PELI2, ARMCX2, VAT1, CCN1, CCNA2, PLOD3, LIPA, DIRAS3, MT1E, STX11, ABI3, TESK2, TOMM40L, SPC25, GCLC, NPM3, CDC6, CYSLTR1, P2RY12, ACVR2B, SPON2, PENK, GPR160, ARHGEF10L, LYPD1, BCAR1, LMO7, IL2RA, CCR7, ARRDC3, SWI5, CD9, PNRC1, TMEM236, ANGEL1, EXT1, CDCA8, UBE2C, P4HTM, OTUD1, NEK11, TLN2, MYCBP, FSCN1, RPGR, SP4, TTF2, RFC2, TENT5C, SLC30A2, SYNJ2, DNAAF11, MT1X, ADORA3, TSC22D3, SLC16A6, GSDME, TNFRSF11A, POSTN, OSM, CXCL16, NPY, TIGD6, CCDC7, SLC38A2, SNX20, ZWINT, MXI1, MKI67, IFI44, PLPP3, MBP, OGFRL1, TCF19, IGLON5, DYNC2I2, ABCA2, TTLL11, CSF3R, VARS1, HOXB5, TCTN2, RNF149, CCDC146, GTPBP2, GPBAR1, SRCAP, CKB, SVIP, ABHD11, ENO2, LRRC4, AP5B1, H2BC4, INSR, TUSC1, MXRA5, NPPB, HMGB3, FAR2, TJP1, GP1BA, PGAP3, ATP6V0D2, FOXO1, POLQ, GDF6, SIGLEC16, HRH2, TYMS, MARCHF9, CDK1, DNPH1, HACD1, CXCL12, MS4A4A, WDR77, ITGA11, ZFP62, CDC25A, GNG7, HAMP, MYBL1, TBX3, CDH3, DCBLD2, ADM, ADGRV1, AKAP5, DONSON, SLC17A9, WDR24, PAM, TIFAB, CXCL10, MRC2, PMAIP1, CHD2, KLHL24, H3C10, COL11A1, PIM3, NES, GGT5, EMC9, CEMIP, HEATR1, FANCE, TPM1, PARP1, FIRRM, COCH, MEIS2, CCN2, STMN1, GFPT2, LHFPL1, TRMU, PLK4, ASPM, SLC40A1, MT1G, FADS2, HTRA4, UROS, EBPL, TIMM8A, KIF11, QPCTL, BTG1, RGS4, DNAJC11, CCL17, TNFAIP6, FADS3, SIGLEC11, GDF15, HIRIP3, CARD19, CAV1, LRIG1, SORCS1, SSTR2, CRYZ, ZNF331, KCNMB1, H2BC21, NUAK2, ZNF467, ELAVL4, PMM2, FZD7, MT2A, CXCR2, OTOA, ITGA4, PRR5L, NUDT17, PHLDB2, FCMR, MRPS7, MICAL1, NCS1, TMCO6, PRKAG2, CD101
Column: 401_2025_2878_MOESM2_ESM.xlsx-PGE2_EP2i_vs_PGE2_EP4i-Unnamed_0

Paper: PMC12041062 (part 2 of 2)
